Source: Rummagene, which extracts columns of genes from supplementary tables. Genes are given as human symbols even where the study used another organism, and not in the table's order.

Genes (44): ANKRD50, ANP32B, APLNR, ASF1B, BATF2, BRCA1, BRCA2, CDT1, CMC4, CTSW, DUSP1, GNLY, H1-2, H2AC17, H2AC20, H2AC25, H2BC15, H2BC17, H2BC21, HASPIN, HCAR2, HDC, HFE, HMGB2, HMMR, KIF15, KLRC2, NASP, NCAPH, NEIL3, PDLIM5, PIN4, PNRC1, PSMB8, PSMB9, PSME1, PSME2, PTGES3L-AARSD1, RAD51AP1, RPL38, RTN4, SGK1, SKA2, TOP2A
Column: jitc-14-1-s001.docx-2-Gene_symbol

Genes (49): ADAMTS14, APLNR, ASS1, ATP6V1B1, CCDC102B, CCL5, CCN1, CD93, CPA3, EDNRA, EOMES, ESAM, FAM90A1, FAP, FHOD3, FRMD6, GABRA2, GNLY, HECW2, HIF1A, HSPG2, KLRC2, KLRC3, KLRC4, KLRC4-KLRK1, KLRK1, KNL1, LTBP3, LZTS1, MBNL3, MMP14, NLRC5, PLOD1, PODXL, PXDN, S1PR3, SACS, SCN8A, SLAMF6, SPTLC3, SRGAP2C, STRADB, TAMALIN, TARP, TGFB1I1, TGFB3, THY1, UGT2B17, ZNF532
Column: jitc-14-1-s001.docx-3-Gene_symbol

Paper: PMC12815063
